Paper: PMC5243113
Gene lists read by software from the paper's tables and supplementary files (Rummagene). Names were converted to human gene symbols, whatever the organism studied; row order is not kept.

Column: elife-21592-supp3.xlsx-Survival-Gene; elife-21592-supp3.xlsx-Age-Gene; elife-21592-supp3.xlsx-Stage-Gene
Caption: using available clinical data from the TCGA consortium (Figure 3, full results available in **Supplementary file 3**)  Results of clinical analysis.DOI: http://dx.doi.org/10.7554/eLife.21592.015
Genes (13): MT-ND4L, MT-ND2, MT-ND3, MT-CYB, MT-CO1, MT-ND5, MT-ATP8, MT-ATP6, MT-ND4, MT-CO3, MT-ND6, MT-ND1, MT-CO2
